Paper: PMC13574443
Gene lists read by software from the paper's tables and supplementary files (Rummagene). Names were converted to human gene symbols, whatever the organism studied; row order is not kept.

Column: v1.xml-Table_5-Exposure
Genes (24): NT5E CHL1 FCGR3A FAM177A1 TXNDC15 SCGB3A1 ADAMTS13 XXYLT1 ZYX ZNF275 CRAT LSAMP RDH16 SERPINB4 ITGAL WFIKKN1 HS6ST1 AGA LYG1 ACP1 CLEC2A ENPP5 DOCK9 CSRP3
